Paper: PMC13195727
Gene lists read by software from the paper's tables and supplementary files (Rummagene). Names were converted to human gene symbols, whatever the organism studied; row order is not kept.

Column: v1.xml-Table_2-Group
Genes (5): CLIC1 GPANK1 PRB3 BAG6 C6orf47
